Source: Rummagene, which extracts columns of genes from supplementary tables. Genes are given as human symbols even where the study used another organism, and not in the table's order.

Genes (8): C12orf57, C2, C3, C4A, C5, C6, C7, C9
Column: v1.xml-Table_E6-ID_1

Paper: PMC13711192
